Paper: PMC10806268 (part 106 of 167)
Source: Rummagene, which extracts columns of genes from supplementary tables. Genes are given as human symbols even where the study used another organism, and not in the table's order.

Column: mmc5.xlsx-h_all_v2022_1_Hs_symbols-Unnamed_381
Genes (499): ABCB10, ABI3, ACKR3, ACP3, ACSBG1, ACSS2, ADAM17, ADIPOR2, ADM2, ADTRP, AGBL4, AGTPBP1, AIM2, AJUBA, AK1, AK2, AK9, AKAP4, ALDH8A1, ALOX15B, ALOX5, AMHR2, ANAPC4, ANKLE2, ANKRD17, ANKS4B, AP1M1, APAF1, APEX2, APOC4, ARC, ARF1, ARHGAP17, ARHGAP35, ARHGAP4, ARID1B, ARL4D, ASCL2, ASPH, ATAD3A, ATP1A4, ATP2B1, ATP5F1A, ATP5MC1, ATP6AP1, ATP7A, AXIN1, B3GAT3, BAIAP2L1, BBC3, BCL2, BMP6, BOLL, BRAF, BTN1A1, BTNL8, C15orf62, C3, CACNG5, CADM1, CALB1, CALM1, CAMK1G, CAMK2G, CAPZA2, CARD14, CARD9, CARHSP1, CASQ2, CCAR2, CCL15, CCNB1IP1, CCNE2, CCR2, CCR3, CD200R1L, CD74, CEP164, CER1, CFAP44, CHD7, CHMP4A, CHMP6, CIAPIN1, CLASP2, CLDN14, CLEC4G, CPAP, CTNND1, CYFIP1, DAZ4, DBF4B, DBNL, DENND5A, DNAJB9, DTNBP1, EHD2, EIF4EBP1, ENPP7, EPHA4, ERCC2, ERH, EXOC1, EXPH5, FAS, FBXW11, FBXW5, FCGR1A, FCGR3B, FCHSD2, FERD3L, FFAR3, FGF2, FGF23, FGFR4, FGG, FGL1, FHL2, FHOD1, FHOD3, FIBP, FKBP1B, FLNB, FLT4, FMR1, FN1, FOS, FOXJ1, FOXO3, FRYL, FURIN, FZR1, GABARAPL1, GABRA2, GABRB2, GABRG1, GATA4, GDNF, GFM1, GGA3, GNAI2, GNAT2, GNB4, GPR15, GPX1, GRIK2, GRN, GSN, GSTM1, GUCY1A1, H2AZ1, HAGH, HAND2, HAT1, HCFC1, HDAC4, HEBP2, HESX1, HEY2, HGF, HLA-B, HMOX1, HMX3, HNRNPAB, HOOK2, HOXA11, HOXA9, HOXB4, HOXC11, HPGDS, HPX, HRG, HRH1, HSD11B1, HSPA1B, HTRA1, HTT, HYAL4, IAPP, IFNA17, IFNE, IGF1, IGFBP6, IK, IKBKG, IL12A, IL12RB1, IL18, IL1A, IL20RB, ILF2, INPP5A, INPP5D, INSL4, IPO5, IRAK2, IRS2, ITGA2, ITGA7, ITGB1, ITM2A, KAT2A, KAT6A, KCNG1, KCNJ8, KCNJ9, KCNK4, KCNMB1, KCNN4, KDM1B, KDM3A, KDM8, KIF13A, KIFC2, KIT, KLHDC10, KLHDC8B, KLHL24, KMT5A, KPNA5, KRTAP10-4, LCE6A, LCK, LEPR, LGALS4, LIMCH1, LMAN2L, LMO4, LOXL1, LOXL2, LPL, LRRC8C, LSM2, LTK, MAP2K3, MAP2K4, MAP2K5, MAP2K6, MAP3K10, MAPKAP1, MAPKBP1, MCOLN1, MCTS1, MDK, MECOM, MECP2, MEFV, MFAP1, MFAP4, MGARP, MID1, MKX, MRPL13, MRPL38, MT1X, MTG2, MTMR2, MTUS2, MUC13, MYH15, MYO1C, NCAPD2, NCAPG2, NCAPH2, NCK1, NCR3, NCS1, NCSTN, NDE1, NECTIN2, NFATC4, NGF, NIBAN2, NLGN1, NOD2, NODAL, NOTCH1, NPEPPS, NPM1, NPTX1, NPY, NR2E1, NR6A1, NRG1, NUBP1, NUF2, NUP62, OPA1, OPRK1, OR1J4, OR2A7, OR4F21, OR52L1, OR5K2, OR6C1, OR8U9, P2RY12, PALLD, PARN, PBX1, PDCD4, PDE3B, PDE4C, PDE5A, PDE6A, PDGFRB, PDK2, PDS5A, PDXP, PEX11B, PEX7, PGAP3, PHKG1, PHPT1, PIH1D1, PIK3CA, PIK3R1, PIWIL2, PKLR, PKN2, PLEKHO1, PLSCR1, PLXNB1, PMM2, PPFIBP1, PPP1R16B, PPP3CA, PPP3R1, PREPL, PRKCQ, PRKCZ, PRKDC, PRKN, PRL, PRNP, PSEN1, PSMA5, PSMC6, PSMD1, PTAFR, PTGER4, PTGR2, PTPN2, PVRIG, PYROXD1, RAB11A, RAB1A, RAB29, RAB3A, RAB3D, RAB5A, RAB8B, RABEP2, RAD18, RAD23A, RAPGEF2, RASA1, RASAL3, RASSF2, RBBP5, RBMX2, RECQL, RHO, RHOJ, RIPK1, RMDN1, RNF26, RNF6, ROPN1L, RPA2, RPL29, RPS4Y1, RPS6, RRAS2, RUNX1, RYK, SART1, SCAP, SCARA3, SCARB1, SCN1A, SEC24D, SEMA4C, SEMA4G, SEMA6D, SENP3, SEPTIN14, SERPIND1, SESTD1, SETMAR, SETX, SF3B1, SFRP2, SGCD, SH3BP5L, SHB, SHQ1, SIPA1L3, SIRT2, SKAP1, SLC12A4, SLC14A2, SLC16A1, SLC18A3, SLC2A2, SLC4A4, SLC7A7, SLC8A2, SLC8B1, SLC9C1, SLFN11, SLIT2, SLITRK2, SMARCA2, SMARCD3, SNRNP25, SNRPD2, SNW1, SNX30, SOAT2, SOCS1, SORL1, SOS1, SOX9, SPG11, SPP1, SPTLC2, SRC, SRF, STAT1, STEAP2, STK26, STK4, STRA8, STT3B, STX1A, TAF12, TAF9, TAFAZZIN, TARBP2, TBC1D7, TBX20, TDP1, TGFB1, TGS1, THSD4, THY1, TIMP3, TIPE3, TIPRL, TKFC, TLE6, TLL1, TLR9, TMCO1, TMEM250, TMIGD3, TMOD1, TMSB4Y, TNFRSF14, TNFSF11, TNFSF18, TOP2B, TP53INP2, TRIB3, TRIL, TRMT1L, TRPM4, TRPV1, TRPV4, TUBA4B, TUBB3, TWIST1, UBE2D4, UBL4A, UBQLN1, UGT2B15, UNC80, USP30, VAMP8, VEGFC, VIM, VIP, VPS13A, WEE2, WFS1, WNT3A, WNT4, WNT7A, XRCC2, XRN2, YBX3, YTHDF1, ZDHHC1, ZFAND1, ZFP91, ZIC3, ZMYND8, ZNF48

Column: mmc5.xlsx-h_all_v2022_1_Hs_symbols-Unnamed_382
Genes (497): AACS, ABCA12, ABCB9, ABCC3, ABCF1, ABITRAM, ABL2, ACTN1, ACVR1, ADAM9, ADAMTS20, ADAMTS3, ADNP, AFF2, AICDA, AJUBA, AK4, ALB, AMELX, ANGPT1, ANXA6, AP1S2, APOBEC3B, APOC1, APOE, APP, APPL1, AQP4, ARF6, ATP2A1, ATP2B2, ATP5F1A, ATP8B1, ATXN1L, AXIN2, AZU1, BAD, BAK1, BAP1, BAX, BCAS3, BCL2L1, BECN1, BIN3, BIRC5, BMP4, BOK, BOLA2B, BSN, BTG1, C1QBP, CACNG4, CALB2, CALM1, CALM3, CAMK4, CAMTA1, CAPZB, CARD9, CARF, CASQ2, CASS4, CBR1, CBX4, CBX5, CCL16, CCN3, CCND2, CCR4, CD27, CD2AP, CD81, CDC25A, CDH15, CDK5RAP3, CDKL3, CENPV, CH25H, CHMP3, CHMP4A, CHST3, CKAP5, CLDN5, CLEC16A, CLEC4E, CLK4, CLRN1, CLTC, CMTR2, CNNM2, COG2, COL25A1, DAOA, DDAH2, DDX24, DEFB124, DENR, DEPTOR, DGKI, DHX58, DKK1, DNAJC18, DPP7, DYNC1LI1, EHBP1, EHD4, EIF2AK2, EIF4G2, ELANE, ENDOD1, ENPP1, ENSA, EPHA5, EREG, ERMP1, ESAM, ETAA1, FBL, FBXW11, FCN1, FEZF2, FFAR2, FGD6, FGR, FKBP1A, FLT1, FLVCR1, FOXF1, FOXG1, FOXL2, FOXO1, FOXO4, FPR2, FRMD5, FYB1, FZD6, GABRA3, GABRB3, GABRG2, GARIN1A, GAS6, GCFC2, GCLC, GJA10, GNAI3, GNGT1, GPR33, GPR88, GPRC5B, GPX4, GRAMD4, GRSF1, GSTM2, GSTP1, GUCY1B1, GULP1, HADHA, HAO1, HDAC11, HDAC3, HDAC7, HES1, HEYL, HGS, HIF1A, HLA-C, HNRNPC, HOXA10, HOXA13, HOXB5, HOXD13, HPCA, HRAS, HRK, HSBP1, HSD17B1, HTT, ICAM1, ICOS, ID1, IFNA21, IFNB1, IGF1R, IKZF3, IL12B, IL13RA1, IL17RA, IL1B, ILF2, IMPDH1, INPP5F, INPP5J, INSL3, INSM1, INTS1, IQSEC2, IRF1, IRF3, IRS4, ITGA11, ITGA9, ITGB2, JADE1, JAM2, JPH4, JUP, KAZALD1, KCNAB3, KCNE1, KCNH1, KCNH4, KCNJ10, KCNN1, KCNQ1, KDM1A, KIF14, KIF2A, KISS1, KLF15, KREMEN1, KRTAP10-6, LAMA5, LAS1L, LCT, LEP, LIME1, LOXL2, LPL, LRP1, LRP2, LYN, MACROH2A1, MAP2K7, MAP3K11, MAP3K20, MAST2, MCTP2, MDK, MEF2A, MEF2C, MEX3D, MFGE8, MICALL2, MID1, MIF, MKS1, MLANA, MMD, MMP26, MMS19, MRPL13, MRPL36, MSRA, MT1HL1, MT2A, MTA3, MTCL1, MUC15, MYCL, MYLIP, MYLK2, MYO16, MYOCD, MYOG, N4BP1, NANS, NDNF, NDUFA12, NELFA, NETO2, NFIB, NGFR, NIF3L1, NOAZFP, NOB1, NOP53, NOS3, NPY, NRG1, NRP1, NTHL1, NUCLEOLIN, NUP205, NUP54, NXN, OBSL1, ONECUT1, OPN3, OR1A2, OR2A42, OR2M4, OR52N1, OR56A4, OR5B3, OR6C4, OR6C75, OR9G9, ORAI2, OSBP, OSGEP, P2RX7, PACS2, PARN, PAX6, PDE4D, PDE6C, PDHA1, PDLIM4, PEG10, PEX11A, PEX13, PHKG2, PIK3R2, PIK3R4, PITPNM1, PKP4, PLA2G4A, PLEKHF1, PLXNB3, PNPO, POP5, PPP1CA, PPP1R15A, PPP2R1A, PPP2R3C, PPP3R2, PRAMEF6, PRCC, PRDX6, PRKAR1B, PRKCZ, PRKDC, PRLR, PROX1, PRPF4, PSAPL1, PSMB3, PTK7, PTPN6, PTPRC, PUF60, PURA, PYCARD, RAB11FIP2, RAB2A, RAB3B, RAB3GAP2, RAB7B, RAET1G, RAG2, RALB, RASA2, RASSF2, RBBP7, RBM24, RCN3, RCVRN, RDX, RGMA, RHNO1, RHOT2, RICTOR, RIN3, RIPK2, RND2, RNF114, RNLS, RP1, RPL24, RPS6KA4, RRAGD, RSPH1, RTN4, RTP2, RUNX3, RYR1, SAMHD1, SAXO6, SBDS, SCN1B, SCUBE1, SEMA3E, SEPTIN2, SEPTIN4, SERPINE1, SF3B6, SFRP4, SHANK1, SHH, SIPA1, SKI, SLC10A1, SLC11A2, SLC13A1, SLC16A9, SLC22A16, SLC27A1, SLC27A2, SLC36A3, SLC5A2, SLC9A9, SMARCA4, SMARCE1, SMC3, SMG6, SNRPD3, SNW1, SNX16, SNX8, SOX11, SPAST, SPATA16, SPDYE4, SPPL2A, SPRY4, SPTBN4, SRBD1, SRC, SRSF4, SSBP1, ST14, ST8SIA3, STAT2, STAT3, STAT5B, STC1, STK11, STX3, SUZ12, SYCP2L, SYT11, TAF13, TBC1D24, TBK1, TBL1X, TFEC, TGFB1, TGFB3, THEMIS2, THOC1, TIAM2, TIGAR, TIMP4, TINF2, TLL2, TMEM131L, TNFRSF11B, TNFRSF4, TNIK, TNPO1, TNRC6A, TOMM20L, TP53, TPRN, TPTE2, TRAF2, TREM2, TRIM11, TRIM46, TRPM3, TRPV5, TTL, TTLL12, TTN, TUBB, TUBB2A, TUBB8, UBC, UMOD, UNC13A, UPF1, UQCC1, USB1, UXT, VAMP8, VRK3, VSNL1, VTN, VWC2L, WASHC5, WDR59, WIPF3, WNK4, WNT4, WWC1, XPC, XRCC2, XRCC4, YWHAH, YY1, ZDHHC13, ZIM2, ZMIZ1, ZNF451, ZNF740, ZNF749, ZW10

Column: mmc5.xlsx-h_all_v2022_1_Hs_symbols-Unnamed_383
Genes (493): ABCA6, ACRV1, ACSM4, ACTG1, ACTL6B, ADAMTS12, ADAMTSL4, ADGRG3, AGRN, AGTPBP1, AIF1L, AKT1, ALKBH6, ANK2, ANK3, ANKFY1, ANKRD6, ANKS1B, AP1M1, APCS, ARHGEF5, ARID1B, ARL2, ARL6, ARL8B, ARTN, ATF5, ATF7IP2, ATP13A1, ATP13A2, ATP1A3, ATP2A2, ATP2B3, ATP5IF1, ATP7A, ATP8B1, ATR, AURKA, AVPR2, BARX2, BCL2L2, BGLAP, BICD2, BIRC2, BMI1, BNIP3, BTC, BUB3, BYSL, C1QA, CABP2, CABS1, CACNA1C, CALM2, CAMK1, CASP3, CATSPER3, CBFB, CC2D2A, CCAR2, CCL17, CCNB2, CCNT1, CCT5, CD19, CD27, CD38, CD9, CDC27, CDK1, CES2, CFAP20, CFAP91, CHDH, CHMP6, CHST10, CIDEB, CIRSR, CLEC5A, CNTNAP1, COL1A2, CORO1C, CPEB3, CRAMP1, CRTC1, CTNNBIP1, CUBN, CUL9, CXCL17, CYP26B1, CYRIA, DDAH1, DDR1, DDX28, DEFB130A, DENND1C, DIRAS3, DNAJC2, DNAJC3, DNASE2B, DPF2, DPM2, DPM3, DST, DVL3, DYNC1LI1, DYNLL2, EFHC2, EID3, EIF4EBP3, EIF4G1, ELL2, ELOB, ENO1, ENPP7, ENTPD4, EPCAM, EPHA7, EPHX1, EPS15L1, ETF1, EXOSC3, EYA1, FADD, FBXL4, FBXO8, FBXW11, FER1L5, FKBP1A, FKBP6, FKTN, FLCN, FLRT3, FLT3, FOXC2, FOXF1, FRAS1, FZD2, GABRA4, GABRD, GABRG2, GABRG3, GAL, GAS6, GCC2, GCLM, GH1, GLE1, GNAL, GNAZ, GOLGA4, GPER1, GPR150, GPR35, GPR39, GRAMD4, GRIN2A, GRM1, GRM2, GSK3A, GSTM3, GUCY2C, HADHB, HES1, HES5, HEYL, HHEX, HIF1A, HIP1, HLA-DMA, HNRNPD, HOXA11, HOXA7, HOXB3, HOXB6, HP1BP3, HPN, HPS6, HSD17B4, HSPA1A, HYAL2, ID2, IFITM1, IFNB1, IGF1R, IGF2R, IL12RB2, IL2, IL36G, ILF3, ILK, IMPDH2, INHA, INSR, IPO5, IRF4, IRGM, IRS1, ISG20L2, ITGAD, ITGB3, JPH2, KAT2A, KAT2B, KCNH3, KCNH6, KCNJ11, KCNJ9, KCNMB3, KCNN2, KDM1A, KDM4C, KIF11, KIF13B, KIF1B, KIF5A, KIT, KLK10, KRAS, KRTAP10-7, LATS1, LBR, LDLR, LEPR, LGMN, LIPG, LONP2, LPL, LPO, LRP2, LRP6, LRRC49, LRRTM1, LSM14A, LSR, LTC4S, LYAR, LYZ, MACO1, MAD1L1, MAD2L1, MAGOH, MAP3K13, MAP3K9, MAPK11, MARCHF11, MBTPS1, MCTP1, MELK, MET, MFAP4, MFRP, MGP, MIEF1, MKRN2, MLF1, MMP28, MN1, MOS, MRPL34, MT-CO1, MT3, MT4, MUC16, MVP, MYD88, MYO16, NAA60, NAPA, NBL1, NCOA2, NDFIP2, NEDD9, NET1, NETO1, NGF, NIBAN2, NKX3-1, NLGN4X, NOTCH1, NOTCH3, NOTO, NPAS2, NPAS4, NR4A3, NRCAM, NRK, NUB1, NUDT11, NUP160, OGT, OLA1, OR2L2, OR4N4, OR5AL1, OR6C2, OR6C76, OR8U8, OR9K2, ORAI1, ORAI2, OSBPL1A, OTC, OXCT1, PAEP, PAIP2B, PANK1, PCK1, PDE4A, PDE6G, PDPK1, PDX1, PFKFB1, PFN1, PIGA, PIGR, PIGT, PIK3R4, PIP4K2A, PITPNM1, PLCB1, PLEKHG2, PLEKHM2, PLXNB2, PMEPA1, POLH, POR, PPIL1, PPP1CC, PPP2CA, PPP2R1B, PRAME, PRF1, PRKCB, PRKCD, PRKDC, PRKRIP1, PRM3, PROM1, PRORP, PROX2, PRPF3, PRPS1, PRSS12, PSEN1, PTAFR, PTCH1, PTH, PTK2, PTPN11, PTPRJ, PUF60, PYDC1, QPRT, QTRT1, RAB17, RAB25, RAB3A, RAB43, RAB6A, RAB7B, RAB8A, RAVER2, RBL1, RCC2, RCVRN, RDH5, RDX, RELN, RFTN1, RGCC, RHOB, RHOBTB3, RIOK3, RIPK1, RORA, RPE65, RPL26, RRAS2, RRM2B, RTN4R, RUFY3, SCAF8, SCFD1, SCN2A, SCYL1, SEC16B, SELENON, SEMA4C, SEPTIN5, SEPTIN6, SERPINE2, SERPING1, SESN2, SFTPA1, SH3GL2, SHC1, SIN3A, SKIL, SLC10A2, SLC16A1, SLC26A5, SLC27A6, SLC38A2, SLC5A6, SLC8A1, SLCO4C1, SMAD7, SMCHD1, SMO, SNRPE, SNX10, SNX13, SNX6, SOCS7, SP1, SP8, SPP1, SPTBN5, SRD5A1, SRSF5, SSB, STAM2, STAP1, STAT1, STAT3, STAT5B, STK33, STK38L, STRA8, STX4, STXBP3, SUCNR1, SVIP, SYK, TAL1, TBX21, TEAD1, TENT4B, TESC, TGFB3, TGFBR1, THAP11, TICAM2, TJP1, TMBIM1, TMPRSS3, TNFRSF11A, TNIK, TNNC2, TOX, TP73, TPD52, TRAF6, TRAT1, TRIM27, TRIM29, TRIM32, TRIM35, TRIM7, TRPM7, TSSK1B, TTPAL, TUBB2B, TUBB4B, TUT4, TYK2, UBQLN2, UCHL5, UHRF1, UMPS, UNC5C, UPB1, VEGFA, VPS33B, WDR1, WLS, WNK3, WNT5A, WNT7A, WTAP, XK, XRCC5, XRN2, YY1, ZCCHC4, ZDHHC12, ZFYVE9, ZNF281, ZNF423, ZNF627, ZNF638, ZSCAN10

Column: mmc5.xlsx-h_all_v2022_1_Hs_symbols-Unnamed_384
Genes (495): ABCA5, ABCA8, ABCC10, ABCC8, ABCG4, ACAD9, ACSBG1, ACSL6, ACTN1, ADNP2, ADORA2A, AGTRAP, ALDH1A2, ALKAL1, ANAPC10, ANAPC11, ANK3, AP3B1, APBA3, APC, AR, ARC, ARF6, ARHGEF7, ARL5C, ARPC5, ARRB1, ASB2, ATG4B, ATG4C, ATP1A1, ATP2A3, ATP2B4, ATP5F1B, ATRX, ATXN3, AURKB, AVPR1B, AZU1, B2M, BAHCC1, BCAR1, BEST2, BGN, BICC1, BIRC2, BMP2, BMP7, BTBD3, C1GALT1C1, C1QBP, C4A, CACNA1D, CADM2, CALM3, CAMK1D, CAMK2N2, CAPN3, CASR, CAT, CBLC, CCDC93, CCL18, CCNT2, CD2AP, CD46, CDC42, CDK19, CDK5RAP3, CGNL1, CHRD, CLCC1, CNGA2, CNTLN, CNTN5, COPZ1, CPAP, CPEB3, CRBN, CTNNBIP1, CTR9, CUL5, CUX2, CYP11A1, CYP26B1, DACT1, DAPK2, DBNL, DENND2D, DENND3, DGKE, DHFR, DHX34, DIAPH3, DKK1, DMAC2L, DSTYK, DUSP6, DYNC2I2, DYRK4, EHBP1, EID1, EIF3A, EIF3E, EIF3K, ELF1, EMC10, EML4, ENPEP, EPB42, EPHA8, ERCC3, EWSR1, EYA2, FBF1, FBXL3, FBXO5, FBXW11, FLRT2, FLRT3, FMR1, FN1, FOS, FOXC1, FOXF2, FOXK1, GABRA5, GABRE, GABRP, GAL3ST1, GALNT1, GAREM1, GAS2L2, GATA1, GATA6, GBP1, GCNT2, GDA, GDF5, GHR, GHRL, GLP1R, GNA14, GNAO1, GNG12, GPM6A, GPRC6A, GRIN2C, GRIN2D, GRM3, GRSF1, GSK3A, GSK3B, GUCY2F, H4C15, HADH, HAP1, HASPIN, HIF1A, HIGD1C, HIPK2, HLA-DMB, HLA-G, HMGA1, HMGCLL1, HNRNPU, HOXA13, HOXB7, HRAS, HRG, HSD11B2, HSF1, HSPA5, HTR3E, ICOSLG, ID4, IDH1, IFNG, IFNW1, IFT20, IFT46, IFT57, IGF1, IGF2R, IGFBP5, IKZF3, IL13, IL1RAPL2, IL2RA, IL3, IL36R, IMPDH2, INS, INSR, INTS6, INTU, IRF8, ITCH, ITGA4, ITGA6, ITGAE, JAK2, KCNAB2, KCNH2, KCNIP4, KCNJ10, KCNJ12, KCNK10, KCNN3, KCNQ1, KDM1A, KIF14, KIF2B, KIF5B, KIFC1, KLF4, KLHL9, KRTAP10-9, LAGE3, LAMB1, LARP6, LEMD3, LEPR, LHX1, LILRA5, LINGO4, LNPEP, LOC102723407, LPAR3, LPCAT1, LRP1B, LRP2, LRP5, LRRC32, LRRN3, LSM7, LST1, LTA4H, LTBP2, LTF, MACO1, MAML2, MAP3K10, MAP3K11, MAP4K2, MAPK1, MARCHF7, MCU, METTL2B, METTL3, MFAP5, MFNG, MICU3, MIP, MNDA, MPP1, MRNIP, MRPL32, MRPS16, MS4A1, MT-CO2, MTLN, MTR, MUC17, MUL1, MVP, MYADM, MYO1E, NAP1L5, NCKIPSD, NCOA4, NFE2L2, NGFR, NHP2, NODAL, NOS3, NOTCH2, NPW, NPY5R, NR2C2, NRCAM, NTRK1, NUCKS1, NUCLEOLIN, OGG1, OR10G6, OR1D5, OR2K2, OR2T27, OR2V2, OR4Q3, OR6C70, OR7E24, OXA1L, P2RX1, PABPC4, PARD6A, PARL, PAX8, PCBP1, PCK2, PDE6H, PDHA2, PDS5B, PDX1, PECAM1, PEG10, PER2, PFKFB1, PFKFB2, PFN2, PHLDA1, PIAS1, PID1, PIGC, PIGS, PIK3R3, PLA2G7, PLAT, PLAU, PLCG2, PLCH2, PLCL2, PLD6, PLXNA3, POFUT2, PPFIA1, PPFIBP2, PPP3CA, PRDX2, PREX1, PRKCE, PRL, PRPS1L1, PRPS2, PRR5L, PRSS2, PRTN3, PSEN1, PSMD14, PSMD2, PTAFR, PTH, PTK2, PTK7, PTPA, PTPRC, PTPRD, PTPRR, PYCARD, QDPR, RAB11FIP2, RAB11FIP5, RAB1A, RAB29, RAB38, RAB43, RAB5B, RABGEF1, RAD21, RASL10B, RBL2, REG3A, RET, REV3L, RFC1, RGS4, RHOA, RIOK3, RNF170, RPL36, RPS3, RPS6, RTN4R, SALL4, SAMD4A, SATB2, SCAF8, SCD, SCN2B, SEC11A, SERPINE3, SETD6, SF3B4, SFMBT1, SH3KBP1, SHB, SIAE, SIRT1, SLC16A2, SLC28A1, SLC30A1, SLC30A5, SLC39A12, SLC4A9, SLC66A1, SLC7A8, SLC8A1, SLC8A3, SLCO2A1, SMAD3, SMARCB1, SMG6, SMG8, SMUG1, SNAP25, SND1, SNIP1, SNRNP200, SNRPF, SNX10, SNX15, SNX25, SNX30, SOCS1, SP5, SPAG4, SPARC, SPAST, SRCIN1, SRD5A2, SRF, SRGAP2, SRSF6, STAB2, STAT4, STK3, STOML2, STRADA, STXBP1, SUMO4, SURF4, SWAP70, SYK, SYT11, TAB2, TBC1D14, TBC1D2B, TBL1X, TCAP, TCL1A, TEC, TERF2IP, TEX15, TFPI2, TFRC, TGFBR1, TGFBRAP1, THBS2, TLN2, TMED9, TMEM11, TMF1, TNF, TNFRSF10B, TNNC1, TOGARAM1, TOX4, TP53, TRADD, TRAF6, TRIM37, TRMT112, TSPAN10, TSSK6, TTLL12, TUBB8, TWSG1, TYROBP, UBE2K, UBQLN1, ULBP2, UPF1, URI1, USP25, USP6NL, VASH1, VAV1, VTI1A, WDR19, WDR83OS, WNT1, WWC1, XRCC4, XRCC5, XRN1, YWHAH, YY1, ZBED3, ZC3H12A, ZFP36L1, ZNF385A, ZNF547, ZNFX1, ZP4

Column: mmc5.xlsx-h_all_v2022_1_Hs_symbols-Unnamed_385
Genes (490): ACKR4, ACTG1, ACTL6A, ACTL9, ACVRL1, ADAM17, ADGRG5, AFAP1, AGTPBP1, AGTR1, AIRE, AK2, AK3, AKT2, ALDH3B2, ALOX15B, ALOX5, ANPEP, ANXA1, APBA1, APBA2, APEX1, APOBEC3C, APP, APPL1, AQR, ARFGAP2, ARFGAP3, ARHGEF15, ARNT, ARPC5L, ASB3, ASCC1, ASNSD1, ASPN, ATP10A, ATP1A4, ATP1B4, ATP2A3, ATP2B1, ATP4A, ATP5F1B, ATP6V0E1, AXIN2, AZU1, BAIAP3, BAK1, BAMBI, BAX, BCAN, BCL11B, BCS1L, BGLAP, BICD1, BMAL1, BMP2, BMPR2, BNIP3L, BRAF, BRCA2, BRIP1, BRK1, BTC, C1GALT1C1, C3, C4B, CACNA1F, CACNA1I, CACNA1S, CACNB2, CACNB4, CACNG7, CACTIN, CALM3, CAMK2D, CATSPER3, CAV1, CBX7, CCL19, CCNK, CD200, CD47, CD74, CDC16, CDH1, CDK5, CDK5R1, CENPX, CIBAR2, CLASP2, CLTC, CNIH2, COA3, COPG1, CORO1C, CPSF3, CRB1, CTDSPL2, CUL5, CXCR4, CYBRD1, CYP1A1, CYSLTR2, DOCK5, DRC2, DVL2, DYNC2I1, EIF2AK4, EIF3B, EIF4ENIF1, EIF6, ELP4, ENAH, EPHB1, EPHX2, ESPN, EXOC6, EYA1, EYA3, FADD, FAF2, FASTKD2, FBXO15, FBXW7, FIBP, FKBP8, FLNA, FLRT2, FMO1, FMR1, FOSB, FOXF2, FOXM1, FOXO3, FOXO4, FOXRED1, GABRA6, GABRG1, GABRR1, GALNT2, GALP, GATA2, GATM, GBF1, GDF1, GDF2, GDF3, GDF6, GEMIN7, GHRHR, GLRA1, GMNC, GNAQ, GPD1L, GPM6B, GPR15, GPR34, GPRASP3, GRM1, GRM7, GSK3A, GSTA1, GTF2A1, GUCY1B1, GUK1, GUSB, H4C14, HAL, HAP1, HES1, HES5, HLA-DOA, HLA-DRB1, HNRNPA1, HOXB8, HOXD11, HPCA, HPS6, HRG, HSF1, HSPB1, HSPBP1, HVCN1, HYAL2, ID1, IDH2, IFNGR1, IGF1R, IGF2R, IKBKB, IKZF2, IL17A, IL2RG, IL33, IL4, IMMP2L, INHBB, INO80, INSRR, INTS8, IRAK1, IRF7, ISL1, ISLR, ITGA8, ITGAL, ITIH5, ITLN1, JPH1, JUP, KAT6A, KATNIP, KCNJ1, KCNJ11, KCNJ13, KCNN4, KIF13B, KIF25, KIF5B, KIF5C, KL, KLHDC2, KLRC2, KMT2A, KMT2D, KRTAP10-1, LAMP2, LARP1, LCMT1, LHCGR, LIMK1, LIN7C, LPIN2, LRP3, LRSAM1, LRWD1, LSM8, LTA4H, LTBP3, LYN, MAFF, MAOA, MAP2K2, MAP3K11, MAPRE1, MDK, MEPCE, MIF, MIF4GD, MKLN1, MLXIPL, MMP23B, MOB1A, MPDU1, MPP1, MPZ, MRPL11, MRPL18, MRPS18C, MRTFA, MT-CO3, MTG1, MUC19, MUL1, MYCBP2, MYO16, MYO6, MYOM2, NALF2, NCSTN, NDN, NECAB2, NEDD4, NFKB1, NHERF1, NIPBL, NKX6-1, NLGN2, NLGN3, NLRP1, NOP53, NOTCH3, NPB, NR4A1, NRAS, NT5E, NTNG1, NTRK2, NUFIP1, NUP58, NUPR2, OR2G6, OR2S2, OR2T35, OR4F5, OR4M1, OR4N2, OR7A17, OR9G4, ORMDL2, P2RX7, PAX6, PCNT, PCSK1N, PCYT1B, PDE9A, PDGFD, PDHB, PECAM1, PFKFB2, PFKFB3, PHACTR4, PHGDH, PHLDA3, PHOX2B, PIGH, PIP4K2B, PLA2G6, PLAUR, PLCB1, PLD1, PLEKHA8, PLEKHF2, PLP1, POMC, PPFIBP1, PPP1R14A, PRELID1, PRKACA, PRKCG, PRLR, PRNP, PRPSAP1, PRRT1, PRSS55, PSEN1, PSMA1, PTCH1, PTH, PTK6, PTPN2, PTPN22, PTPRM, PTTG1, PUF60, PUS3, PYCARD, RAB13, RAB27A, RAB39A, RAB5A, RACGAP1, RAD51, RALGAPA1, RAN, RBSN, REC8, REEP4, RELA, RFC1, RGMA, RGS1, RIPK1, RIT2, RNF112, RPS27A, RPS6KB1, RPTOR, RRM2B, RSPO2, RTN4, RTN4R, RXRA, SARM1, SCARA5, SCN3A, SEPTIN3, SEPTIN7, SERPINF1, SERPINI1, SFTPD, SGPL1, SH3RF1, SHANK3, SHFL, SIN3B, SIPA1L2, SIRT6, SLC17A1, SLC17A5, SLC1A1, SLC38A2, SLC38A7, SLC41A3, SLC46A2, SLC4A11, SLC9A1, SLC9C1, SLCO1A2, SMAD7, SMARCC1, SMYD3, SNRPG, SNX11, SNX4, SOCS5, SPAG9, SPAST, SPDL1, SPHK2, SPINK1, SPINK14, SPPL2B, SPTLC3, SREBF1, STAT5A, STAU2, STK26, STK4, STXBP2, SUFU, SULF1, SYK, SYNE1, SYT4, SYT8, TACO1, TAOK2, TBC1D10C, TBP, TBX20, TEX14, TFRC, TGFB1, TGS1, THY1, TIAM2, TIPE2, TKFC, TMEM38B, TMPRSS4, TMSB10, TMTC4, TNFAIP1, TNFRSF10A, TNNI1, TPM1, TPRKB, TPX2, TRAM1, TRAPPC4, TREM2, TRIM27, TRIM29, TRIM32, TRIM37, TRIM56, TRIML1, TRPM2, TSC1, TSHZ3, TSPO, TUBB2B, TUT4, UBE2K, ULBP1, USP33, VAMP3, VAV1, VAV2, VNN1, WASHC2A, WLS, WNK3, WNT2, WWC1, XIAP, YWHAZ, ZC3H12A, ZC3H3, ZDHHC17, ZFP36L2, ZIK1, ZMIZ1, ZNF106, ZNF292, ZNF585A, ZNF703, ZNF814, ZP3

Column: mmc5.xlsx-h_all_v2022_1_Hs_symbols-Unnamed_386
Genes (490): ACER3, ACHE, ADA2, ADAM15, ADAM17, ADGRG6, ADIPOR1, ADNP, ADRA2C, AFG3L2, AGTRAP, AKIRIN2, ALG5, ALK, ALPK3, ANGPT2, ANK2, AP3D1, APC, APOC1, APOD, APOL2, APPL2, AR, ARFIP1, ARG1, ARHGAP35, ARHGDIA, ARHGEF7, ARMC2, ATF5, ATG14, ATG3, ATL3, ATP1B1, ATP1B2, ATP2B1, ATP4B, ATP5F1C, ATP6V1H, ATP8B2, AVPR1B, AZGP1, B2M, BACE1, BCL10, BICRAL, BIN3, BIRC3, BLOC1S2, BMP4, BMPR2, BPIFA1, BRCA2, BRDT, BRMS1, BTNL2, C1QBP, C4A, C4BPA, CACNA1H, CACNA2D1, CACNB4, CALM2, CAMK2A, CARD8, CASQ1, CAV1, CAV2, CC2D2B, CCDC39, CCL20, CCNB1, CCNK, CD2AP, CD34, CD59, CDK5RAP3, CDKL1, CDKL5, CEMIP, CHMP1A, CHMP4C, CHMP7, CLCF1, CLDN6, CLN8, COL18A1, COL6A3, CPEB1, CPLX3, CPSF3, CXCL10, CXCR4, CYP1A2, DDHD2, DDIT4, DDX27, DHX36, DNAAF5, DNAH17, DNAJA1, DNAJC11, DNAJC13, DOCK6, DOCK7, DPF2, DPF3, DTNBP1, DUSP8, DZIP1, EDC4, EDEM2, EEF2K, EIF3C, EIF3CL, EIF4A3, ENSA, EP400, EPB41L3, EPHA1, EPHB2, ERAL1, ESR1, ETAA1, EVL, EXOC7, EZH2, FADD, FBXL6, FBXW11, FBXW7, FCGR2A, FCHO1, FEZF1, FLNA, FMN1, FMR1, FOSL1, FOSL2, FOXA1, FOXC1, FOXE1, FOXJ1, FUZ, FZD1, GAB1, GABRB1, GABRG2, GABRR2, GALR3, GAS6, GATA2, GATA3, GEMIN6, GGA3, GIPR, GLI2, GLO1, GLRA2, GNAS, GPR35, GREM1, GRM6, GRP, GSK3A, GSK3B, GSTA2, GSTO1, GTF2A2, GYG1, H3-5, HARS1, HBB, HBP1, HERC4, HINT1, HLA-DOB, HMGB1, HMGCR, HNRNPA2B1, HOOK3, HORMAD1, HOXB1, HOXB9, HOXD13, HRAS, HS3ST5, HSF1, HSP90AA1, HSP90B1, HSPB1, HTRA3, HTRA4, IDI1, IFIH1, IFT80, IGF1, IGFBP1, IGSF21, IL18, IL1A, IL1RAP, IL3, IL5, INPP5E, IQGAP1, IQSEC3, IRS1, ISCU, ITGA1, ITGA2, ITGA6, ITGAM, ITGB1, ITPR2, JADE1, KANK1, KCNA5, KCNH5, KCNH6, KCNJ12, KCNJ14, KCNJ2, KCNMA1, KCNQ1, KCTD13, KDM4A, KDM4C, KDM6B, KDM7A, KHDC4, KIF1A, KIF22, KIFAP3, KISS1, KRTAP10-11, LAG3, LARS2, LATS1, LCP1, LCP2, LEPROT, LGALS13, LIFR, LRP5, LRP8, LRRC8E, LUM, LYN, MAD2L1, MAG, MAGI3, MAP2K6, MAP3K7, MAPKAP1, MAST3, MBP, MBTPS1, MCFD2, MEAF6, MEF2C, METTL5, MICAL1, MKKS, MLH1, MLPH, MMP8, MRPL9, MST1R, MT-CYB, MTOR, MUC2, MYLK3, MYO7A, MYOCD, MYOF, MYOZ1, MYT1L, MZT1, NBAS, NCALD, NCAN, NCBP3, NDRG4, NEDD4, NEDD8, NETO1, NGFR, NKAIN3, NLGN3, NLRP1, NLRP12, NOLC1, NOTCH1, NOTCH4, NPSR1, NRDC, NRGN, NTN3, NUFIP1, OAS1, OR2A4, OR2T10, OR4A47, OR4K2, OR5L2, OR6K3, OR8K3, P2RY1, P3H2, PAF1, PANX1, PARVA, PAX8, PBX1, PDCD1LG2, PDE3B, PDE7A, PDGFB, PDGFC, PDK1, PELI2, PFKFB4, PFKL, PHF24, PIDD1, PIGL, PIK3C2A, PIK3CA, PKD1, PLCG1, PLD2, PLEKHA3, PLEKHN1, PLXNA1, PLXNB2, PMEPA1, PMPCA, PNPLA8, POGLUT1, POLR2D, POM121C, PPARA, PRDM16, PREX2, PRKACG, PRKAR1B, PRKCA, PROX1, PRPSAP2, PSEN1, PSMB5, PTDSS1, PTGER1, PTGS2, PTN, PTPN11, PTPN2, PTPRC, PTPRO, PTTG1, PUM2, PYGB, PYGO2, RAB17, RAB27A, RAB6A, RAB8B, RAD51C, RALB, RANBP1, RASAL3, RBM44, RFC2, RFPL1, RFX6, RGCC, RGN, RGP1, RGS2, RHBDF2, RHOBTB3, RHOT2, RIPK1, RLBP1, RMC1, RND2, RNF146, RNF4, RPGRIP1L, RPLP1, RPS27L, RRM1, RRP8, RUVBL1, SASH1, SATB2, SCCPDH, SCMH1, SCN4A, SCNN1A, SCUBE1, SEC24C, SELENOK, SEMA5B, SERGEF, SERPINA9, SERPINF2, SETD2, SH3BP5, SLAMF8, SLC1A3, SLC25A14, SLC25A38, SLC25A44, SLC34A1, SLC35A3, SLC36A3, SLC6A4, SLC7A8, SLC9A2, SLCO4C1, SMARCAL1, SMARCC2, SMURF1, SNAI2, SNRPG, SNRPN, SORL1, SOS1, SPHK2, SREBF1, SREBF2, STAT5B, STING1, STXBP3, SUPV3L1, SYNJ2BP, SYT1, TACR2, TBX18, TBX2, TBX21, TCHP, TCIM, TELO2, TEX11, TGFB1, TGFB2, TIPE2, TLR4, TMEM250, TMEM59, TMOD1, TNFRSF11A, TNFSF9, TNN, TNNI2, TOMM40L, TOMM7, TRAF6, TRPT1, TSC1, TULP3, UBASH3B, UBP1, UNC5CL, UPF1, VAV1, VCAM1, VEGFC, VEPH1, VPS13A, VPS54, WDR77, WNK4, WNT5A, YARS2, ZBTB1, ZBTB17, ZC3H12A, ZFHX3, ZMIZ1, ZNF318, ZNF423, ZNF609, ZNF626, ZNF776, ZNF830

Column: mmc5.xlsx-h_all_v2022_1_Hs_symbols-Unnamed_387
Genes (482): ABCB10, ABCC8, ABCD1, ABHD5, ACBD5, ACTL6B, ADAM32, ADIPOQ, AIMP1, AKAP8L, AKNA, AKT1, ALDH9A1, ALOX12B, AMER1, AMIGO2, ANXA3, AP1S3, AP3B1, AP3D1, APC, APOC2, APOE, APPL1, AR, ARG1, ARHGAP1, ARHGAP39, ARHGAP40, ARL6IP1, ARPC1B, ARPC2, ARRB2, ATG5, ATP10D, ATP1B3, ATP2B2, ATP2C2, ATP5F1A, ATP6V1E2, ATPAF2, ATR, B4GALT1, BBS1, BCL2, BDH2, BIN1, BIRC2, BLOC1S4, BMP7, C1QA, C4B, C4BPB, C6orf120, CABP1, CACNA1G, CACNB1, CACNB4, CALCOCO1, CAMK2A, CAMK2B, CAMTA1, CAPG, CARD8, CASQ2, CASS4, CAV2, CAV3, CCDC88C, CCL21, CCN3, CCN4, CCNT1, CCR10, CD276, CD46, CD79A, CDA, CEP290, CEP85, CER1, CFAP126, CHMP2A, CHMP4C, CLDN1, CLDN5, COA1, CRIPTO, CRTAM, CRTC1, CTSF, CUX2, CXCR4, CXXC4, CYB5B, CYBB, CYFIP2, DCHS1, DHX38, DICER1, DIS3, DIXDC1, DKK1, DLL1, DNAAF2, DNAJB11, DUSP26, DYNC1LI1, DYRK1B, ECE2, EID1, EIF3D, EIF5A2, ELF2, ELOVL2, ELOVL5, EML2, ENPP1, ENTPD5, EPHA3, EPN1, EPRS1, ESRP2, ESRRA, EXOSC2, FA2H, FARSA, FASLG, FASTKD2, FBXO38, FCGR2B, FERD3L, FFAR1, FGF18, FLNA, FMO1, FMR1, FN1, FOLR1, FOSL1, FOXC1, FOXD1, FOXM1, FOXP3, FRK, FSCN1, FSHB, FZD9, GABBR1, GABRB2, GABRG3, GATA3, GCHFR, GDF10, GINS3, GLO1, GNAT1, GPC4, GPR35, GPR37, GRB7, GRHL3, GRM7, GSK3A, GSK3B, GSPT1, GSTA1, GSTM3, GSTP1, GTF2F1, GUSB, GZMA, H3-7, H4C12, HAUS4, HDC, HES3, HILPDA, HIPK1, HLA-DPA1, HMGA2, HMGCR, HNRNPD, HNRNPU, HOMER1, HORMAD1, HOXB2, HOXC4, HPGD, HRG, HSBP1, HSP90AA1, HSP90AB1, HSPA1A, HSPA2, HSPG2, HTRA2, HVCN1, IDO1, IGF2R, IGFBP2, IGFN1, IHH, IL17RD, IL1B, IL4, IL6, ILDR2, INO80B, INPP5F, IP6K1, IRS1, ISL1, ITGA2B, ITGAV, ITGB1BP1, ITK, JAK2, KCMF1, KCNB1, KCNJ13, KCNJ15, KCNJ3, KCNQ2, KCTD2, KDM1A, KIF26A, KIRREL2, KITLG, KLF4, KLHL10, KLK3, KPNB1, KRTAP10-2, KSR1, LEP, LGMN, LIMA1, LMTK2, LMX1A, LPXN, LSM5, LTA, MACIR, MAL, MAP10, MAP3K7, MAPK8IP3, MAPKAP1, MARCO, MAST2, MCTP2, METTL3, MIOX, MKRN2, MME, MMS19, MOS, MPIG6B, MPO, MRPL1, MRPL15, MTF2, MTHFD1, MUC20, MUSK, MYLK3, MYO9A, MYO9B, N4BP3, NAA50, NABP2, NAV3, NCAPD2, NCOA1, NECAB2, NEO1, NEUROD2, NIPSNAP2, NIT2, NKX6-1, NLGN3, NLRX1, NOTCH2, NR1H2, NR4A2, NR4A3, NSD2, NSF, NUDT7, NUP62, NUSAP1, OAS3, OPHN1, OR10A4, OR4C45, OR4F6, OR4K1, OR4Q2, OR5AL1, OR5K1, OR6Y1, P2RY2, PAK1, PALMD, PC, PCNA, PDE8A, PDGFRA, PDK2, PDX1, PEX7, PFKL, PFKM, PHACTR4, PIGB, PIK3C2B, PIK3R1, PLA2R1, PLCB1, PLEK, PLK1, PLSCR3, PLXNA2, PML, PPARA, PPFIA4, PPP3CA, PPP3R1, PRDX4, PREB, PRELID1, PRELP, PREX1, PRKCA, PRKCD, PRKD2, PRKN, PRL, PSEN1, PSEN2, PTAFR, PTGDR, PTGS2, PTK7, PTPN6, PTPRS, PYGL, QARS1, RAB11B, RAB14, RAC2, RAD51D, RANGAP1, RCC2, RD3, RFC3, RFX2, RGPD5, RGS3, RHBDF2, RIOK1, RIOK3, RIPK2, RNASE2, RNF17, ROBO4, ROCK1, RPGRIP1L, RRM2, RRP8, RSPH1, RUBCNL, SALL4, SAMD12, SAP30, SAP30L, SBNO2, SCG2, SCN4B, SCNN1B, SCO1, SCOC, SELENOK, SEMA3G, SERPING1, SGMS1, SH3GL1, SH3GL3, SH3PXD2A, SHARPIN, SHC1, SHC3, SIRT5, SIX4, SKOR1, SLAMF1, SLC19A1, SLC2A9, SLC35D1, SLC38A1, SLC39A6, SLC44A1, SLC5A5, SLC7A11, SLC8A1, SLC9A3, SLC9D1, SLCO4C1, SMARCD1, SMG6, SNRNP200, SOAT1, SON, SOS2, SOX4, SPART, SPDYA, SPIRE2, SRF, SSNA1, STAP1, STAT2, STAT6, STING1, STK11, STRADB, SULT1E1, SYS1, SYT11, SYT13, SYT7, TAB2, TACR1, TAS2R5, TBC1D30, TBC1D7, TBX2, TBX5, TDG, TEX14, TGFBR1, TGFBR2, TLR1, TMOD3, TMOD4, TNFRSF11A, TNFSF4, TNIK, TNNI3, TOMM20L, TRAPPC2, TREML1, TRIM27, TRMU, TRPV2, TSC1, TSPAN7, TUBB, TWSG1, UBB, UBQLN2, ULK1, USP4, USP44, UXT, VANGL2, VPS33B, VPS4A, WAPL, WBP2, WNK1, WNT1, WNT3A, WNT5B, WNT7B, XPC, YARS2, YES1, ZCCHC4, ZFP36L1, ZSCAN1

Column: mmc5.xlsx-h_all_v2022_1_Hs_symbols-Unnamed_388
Genes (490): ABCA5, ABITRAM, ABL1, ABL2, ACTB, ACTN4, ADAM19, ADGRE5, AGK, AKAP6, AKT1, ANKLE2, ANO1, ANTXR1, AP1M2, APEX1, APOA1, APOC2, APP, ARK2C, ARNT, ASCC1, ATG101, ATP2B2, ATP5F1C, ATRIP, AURKA, AURKB, AZGP1, BAIAP2, BAK1, BANF1, BBS4, BCL11A, BID, BIRC2, BIRC5, BLOC1S3, BMP4, BMP5, BMPR1A, BTK, C5, CACNB2, CALHM4, CALM3, CALR, CAMK2A, CAMK2B, CAMK2N1, CAPN2, CAPZA1, CARD8, CAV1, CBARP, CBLC, CBLN1, CCL2, CCL22, CCR2, CD109, CD36, CD79B, CD9, CDK16, CDK5RAP3, CDT1, CELF4, CEMIP2, CFAP96, CFI, CHD8, CHRDL2, CHRNA10, CHRNA6, CHSY1, CLASP1, CLDN9, CLEC7A, CLVS2, COLEC11, COPS4, CPNE5, CTDP1, CTR9, CUL3, CXCL10, DDX54, DEFB114, DEFB124, DEPTOR, DISC1, DNAH7, DNAJA1, DPP7, DRC9, DYNLL1, E2F8, ECRG4, EIF2AK4, EIF3F, EIF4H, ELF3, ENPP2, EP300, EPHA4, EPHB3, ESRRB, ETS2, F2RL1, FADD, FAM162A, FASLG, FASN, FBXW11, FBXW8, FCHSD1, FECH, FEN1, FFAR3, FGFR1, FGFRL1, FLII, FLNA, FMO2, FMR1, FOXD1, FOXD3, FOXG1, FOXO1, FUS, GABRB3, GABRP, GAD2, GALR2, GATA1, GATA6, GCKR, GDI1, GFUS, GLRA1, GNA11, GNAT2, GNL3, GOLGA5, GOLGA6A, GRAMD1B, GRHL1, GRHL3, GRM8, GSK3B, GSTM1, GTF2F2, GTF2I, GZMB, H2BC14, H2BC18, H3C15, HACD1, HELLS, HELT, HELZ2, HGD, HLA-DPB1, HMOX1, HNRNPK, HOXA13, HOXB3, HOXC8, HPX, HRG, HS2ST1, HSF1, HSP90AB1, HSPA1B, HSPA5, HTRA2, IFNA2, IFT20, IGF1R, IGFBP4, IGL, IHH, IL1A, IL33, IL36R, IL4R, IL6, IL6R, IQGAP1, IRAK1, IRAK4, ISCU, ISL1, ITGA1, ITGA5, ITGAL, ITGAX, ITPKB, JAG2, JPH4, JUND, KANK1, KAT2B, KCNE1, KCNJ14, KCNJ16, KCNJ4, KCNK16, KCNQ3, KIF15, KIF21B, KLK6, KLRK1, KNSTRN, KPNA1, KREMEN1, KRTAP10-5, LAMA1, LARP1, LCMT2, LDB1, LEPR, LHCGR, LNPK, LPAR5, LPIN1, LRP2, LRPPRC, LRRC8A, LSM14A, LY6G6C, MAFF, MAP1B, MAPK8IP1, MAPK8IP3, MBTPS1, MCTP1, MCU, MDK, MECR, MED1, MFHAS1, MGRN1, MIF, MLC1, MLNR, MOGS, MRPL2, MRPL22, MRPL44, MTHFR, MUC21, MVB12B, MVK, MYO6, MYT1, NCS1, NCSTN, NDEL1, NDST1, NEDD4L, NFASC, NFATC1, NFE2L2, NHLRC3, NIBAN2, NIPA2, NLRX1, NOC2L, NOTCH2, NOTCH3, NOTO, NPC1, NPM1, NPPB, NRP1, NSUN5, NTRK2, NUCKS1, OBSCN, ONECUT2, OPRM1, OR10AD1, OR10J5, OR13G1, OR4K13, OR52E1, OR5H1, OR5H14, OR6J1, P2RX1, P2RY4, PANX1, PARVB, PATZ1, PAXIP1, PCARE, PCSK4, PDE4B, PDE9A, PDGFRB, PDK3, PFKM, PFKP, PFN1, PGS1, PIK3C2G, PIP4K2A, PLEKHA4, PLET1, PLGRKT, PLPPR4, PLSCR1, PLSCR4, PLXNB1, PMAIP1, POU3F2, POU4F1, PPARD, PPFIA2, PPIP5K2, PPP1R12A, PPP1R1B, PPP3CB, PPT1, PRAMEF12, PRDM11, PRF1, PRG2, PRKAA1, PRKAG2, PRKCSH, PSEN1, PSMB6, PTCH1, PTGER2, PTPRZ1, PYGM, RAC2, RAD21, RAD9A, RALB, RALY, RAN, RARS1, RASA1, RETREG2, RFC4, RGS4, RHOA, RIC1, RILPL1, RIN3, RNASE3, RND1, RNF220, ROCK1, RPAIN, RPL7L1, RPS3, RTRAF, RUNX1, SASH1, SBNO2, SCN3B, SCN5A, SCNN1G, SCX, SEC31B, SEC61G, SEMA3B, SERPINH1, SETD1A, SETD2, SGTB, SH3BP5L, SH3GL3, SHANK2, SHLD2, SHQ1, SIRT1, SIRT4, SLC12A1, SLC12A9, SLC20A1, SLC25A22, SLC35B3, SLC39A1, SLC4A5, SLC5A7, SLC7A11, SLC7A5, SLC9A5, SLURP2, SMAD7, SMARCD2, SMG5, SMIM22, SMO, SNX12, SNX17, SP100, SPG11, SPP1, SPTBN2, SRC, SRPK1, SST, ST8SIA5, STAB1, STARD9, STAT1, STC2, STEAP1, STX1A, STXBP1, SULF1, SUSD2, SUZ12, SYAP1, TAL1, TALDO1, TAOK1, TAOK2, TBX15, TBX5, TCAF2, TCEAL7, TDO2, TDRD1, TEK, TET1, TGFBR2, THOC1, THOC7, THY1, TIGAR, TLR2, TMEFF2, TMEM109, TMIGD3, TMOD3, TMPRSS4, TNF, TNFSF18, TNNT1, TPRKB, TRAPPC11, TRAPPC8, TRIAP1, TRIM27, TRIM32, TRIP13, TTC12, TTC28, TUBA3E, TWNK, UBE2A, UBL4A, UBQLN1, UCKL1, USP25, USP33, VAMP1, VANGL2, VAV1, VEGFD, VMP1, WBP11, WDR24, WDR75, WHR1, WNK4, WNT10A, WNT11, WNT2, WNT5A, WT1, XCL2, XRCC1, XYLT1, YIF1B, YTHDC1, ZBTB7B, ZNF304, ZNF609, ZNF652, ZNF780A, ZSWIM8
